Paper: PMC11015677
Gene lists read by software from the paper's tables and supplementary files (Rummagene). Names were converted to human gene symbols, whatever the organism studied; row order is not kept.

Column: 13023_2024_Article_3148.nxml-Table_3-Gene
Genes (7): CYP21A2 GALC KMT2D MMUT MTHFR SLC25A13 SMPD1
